Paper: PMC4808750
Gene lists read by software from the paper's tables and supplementary files (Rummagene). Names were converted to human gene symbols, whatever the organism studied; row order is not kept.

Column: antioxidants-05-00001.nxml--Gene_Symbols
Caption: 16 overlapped with the gene-expression signature of KRAS2 mutation in human lung cancer [44] (**Table 3**)  List of genes with increased intronic RNA expression after Vitamin E supplement treatment that overlapped with the genes in the oncogenic KRAS2 expression signature. The gene symbols with asterisk also had increased expression of introns after NAC supplement treatmentMRC1 *MSR1PTGS1ROS1 *RPL3SERPINE1SH3RF1SIRPASLAIN1SLC38A2
Genes (10): CTSK, AXL, CRLF1, ELL2, CAMSAP1, ALDOC, AREG, CD68, F10, EPHA7

Column: antioxidants-05-00001.nxml--Unnamed_1
Genes (7): HSPH1, HSPA8, HSPA1B, GJA1, GAPDH, HDC, FCGR2B

Column: antioxidants-05-00001.nxml--Unnamed_2
Genes (6): ME1, KRAS, ITGB2, IL18, MMP12, LCP1

Column: antioxidants-05-00001.nxml--Unnamed_3
Genes (8): MSR1, SIRPA, PTGS1, SH3RF1, SERPINE1, RPL3, SLC38A2, SLAIN1
